Source: Rummagene, which extracts columns of genes from supplementary tables. Genes are given as human symbols even where the study used another organism, and not in the table's order.

Genes (21): CLINT1, RABGEF1, AP1B1, ARF1, AP1M1, AP1S2, AP1S1, VPS45, SCYL2, RAB4B, HEATR5B, AP1S3, MAP3K21, SNX24, AFTPH, AP1G1, SYNRG, AP1AR, GGA2, RAB4A, TRIM47
Column: JCB_201111049.pdf-4-Unnamed_0; JCB_201111049.nxml--CCVs
Caption: predicted as reported in the literature. Furthermore, our analysis predicted 36 new CCV proteins (**Tables 1**)  Vesicle proteins identified through multivariate profilingNameAP4B1AP4E1AP4M1AP4S1C17orf56/Tepsin*

Genes (22): CLTCL1, PUM1, DNM2, PIK3C2A, PLEKHJ1, TNRC6B, TNRC6A, HIP1R, CLTA, NAPA, DERPC, NAPG, NCOA3, BCL9L, AGO2, PHETA2, OCRL, PHETA1, DNMBP, STAMBPL1, CLTB, CLTC
Column: JCB_201111049.pdf-4-Unnamed_1; JCB_201111049.nxml--Retromer

Genes (38): AP2A1, SPRYD7, NECAP1, AP2M1, RALBP1, FCHO2, ARRB2, NUMBL, ITSN1, PICALM, SMAP1, EPN1, SNX9, DAB2, WASHC5, EPS15L1, SYNJ1, STON2, NECAP2, BIN3, PTPN23, AP2S1, TAB1, AAK1, AP2A2, LDLRAP1, STAMBP, PUM2, AP2B1, TNK2, AGFG1, EPN2, HIP1, MEA1, GAPVD1, NUMB, DENND1A, EPS15
Column: JCB_201111049.pdf-4-CCVs; JCB_201111049.nxml--AP-4

Genes (47): CTSB, SORT1, ATP7A, PSAP, VLDLR, M6PR, CTSL, PLOD2, VTI1A, HEXB, TPP1, PPT2, ANKH, LIPA, STX8, STX6, VTI1B, PLOD1, ARSA, ASAH1, NPC2, SCAMP2, ATP2C1, GRN, TSPAN13, GLB1, YIPF6, NEU1, GGH, STX16, MAN2B1, CTSA, STX10, IGF2R, DNASE2, VAMP4, CTSC, EPDR1, GNS, TVP23B, CTSD, CTSZ, STX7, HSPA13, HFE, ABCA2, PLBD2
Column: JCB_201111049.pdf-4-Unnamed_2; JCB_201111049.nxml--Unnamed_4

Genes (14): TBC1D5, NSF, TBC1D4, VPS26B, SNX5, SNX2, PI4K2B, SNX6, VPS26A, VPS29, PACSIN2, VPS35, SNX3, FNBP1L
Column: JCB_201111049.pdf-4-Retromer; JCB_201111049.nxml--Unnamed_6

Paper: PMC3317806
